Paper: PMC9869594 (part 2 of 2)
Gene lists read by software from the paper's tables and supplementary files (Rummagene). Names were converted to human gene symbols, whatever the organism studied; row order is not kept.

Column: 13046_2023_2598_MOESM2_ESM.xlsx-Table_S4-GeneName_5; 13046_2023_2598_MOESM2_ESM.xlsx-Table_S4-Symbol_1
Caption: and stored in liquid nitrogen till use. The patient information is summarised in Table S**1**  Additional file 2. Supplementary tables
Genes (999): ABCA6, ABCG1, ABI3, ABI3BP, ABO, ABR, ABTB2, ACADVL, ACP3, ACP5, ACTB, ACTG1, ADAM19, ADAM28, ADAM9, ADGRG5, ADIPOR2, AEBP1, AFMID, AGO4, AHNAK, AIF1, AIG1, AKT3, ALCAM, ALOX5AP, ALS2CL, ANK3, ANKH, ANKRD22, ANKRD28, ANKRD36C, ANTXR1, ANXA1, AOPEP, AP1G2, AP2S1, APOE, APOL2, APOO, APP, APRT, AQP3, ARF1, ARHGAP10, ARHGAP18, ARHGAP24, ARHGAP6, ARHGDIA, ARHGDIB, ARL4C, ARLN, ARPC1B, ARRDC3, ASPM, ATF3, ATF7IP2, ATG7, ATP13A4, ATP1B1, ATP1B3, ATP2B1, ATP5F1E, ATP5MC2, ATP5MC3, ATP6V0B, ATP6V0D1, ATP6V1F, ATP8A1, ATP9B, ATRNL1, ATXN1, AUH, AUTS2, AXL, B2M, BACH2, BAG3, BAIAP2L1, BANF1, BASP1, BCAR3, BCAT1, BHLHE40, BIRC3, BMP2K, BMPR1B, BRI3, BRIP1, BST2, BTG1, C1QA, C1QB, C1QC, C1R, C1S, CA12, CACNA2D1, CALD1, CALHM6, CALR, CAMK2D, CAMK4, CANX, CAPG, CAPN2, CBLB, CCDC12, CCDC14, CCDC200, CCDC91, CCL18, CCL19, CCL2, CCN1, CCN2, CCND1, CCNL1, CCNL2, CCSER1, CD14, CD163L1, CD226, CD2AP, CD44, CD48, CD74, CD80, CD81, CD84, CD9, CDC37, CDC42, CDC42BPA, CDC42EP4, CDH20, CDK10, CDK5RAP2, CDKN2A, CEBPD, CENPK, CENPP, CENPX, CEP170, CEP170B, CERS6, CFL1, CHCHD2, CHD2, CHL1, CHODL, CHST11, CIB1, CIITA, CIT, CLDN4, CLEC10A, CLEC2D, CLIC1, CLIC4, CLTC, CMIP, CNDP2, CNTNAP3B, COBLL1, COG5, COL12A1, COL16A1, COL1A1, COL1A2, COL23A1, COL3A1, COL5A2, COL6A1, COL6A2, COL6A3, COL7A1, COL8A1, COLEC12, COMP, COMT, CORO1A, COTL1, COX4I1, COXFA4L3, CPA6, CPED1, CR1, CRHBP, CSF2RA, CSNK1A1, CST3, CSTB, CTIF, CTSA, CTSC, CTSH, CTSK, CTSL, CTSS, CTSZ, CTTNBP2NL, CXCL1, CXCL10, CXCL8, CXCL9, CXCR4, CYBA, CYP7B1, CYTH1, CYTIP, DAB2IP, DAPK3, DBI, DCN, DDHD1, DDIT4, DDX5, DDX60, DDX60L, DENND1A, DENND2B, DENND3, DENND4A, DENND4C, DERA, DGLUCY, DISC1, DLEU7, DLG1, DMXL2, DNAAF9, DNAH14, DNAJB1, DNM2, DOCK1, DOCK8, DOP1B, DSE, DSG3, DST, DTNB, DUOX2, DUOXA2, DUSP1, DUSP5, DYNC2I2, DYNLL1, DYNLT1, DYSF, ECT2, EEF1A1, EEF1D, EEF2, EEFSEC, EEPD1, EFHD2, EFNA1, EFNA5, EGFR, EHBP1, EHBP1L1, EHF, EIF1, EIF2AK2, EIF4G1, EIPR1, ELF3, ELP4, EML4, EMP1, EMP2, EMP3, ENAH, EPAS1, EPB41L1, EPS15, EPS8L1, EPS8L2, EPSTI1, ERAP2, ERBB4, ERC1, ERC2, ERP29, ESR1, ESRP1, ETV5, EVPL, EYA2, EZR, F13A1, FABP5, FAM110B, FAM13A, FAM20A, FANCC, FARP1, FARS2, FAT2, FAU, FBLN1, FBXL7, FBXW5, FCER1G, FCGBP, FCGR1A, FCGR2B, FCGR3A, FCGRT, FCHO2, FCHSD2, FER, FGD2, FGD4, FGF7, FGFR1, FGL2, FGR, FHIT, FKBP5, FLNA, FLNB, FMNL2, FN1, FOS, FOSB, FOSL2, FOXN3, FOXO1, FOXO3, FRMD4A, FRMD4B, FRMD6, FRRS1, FSTL4, FTH1, FTL, FYN, GABRE, GABRP, GADD45B, GAK, GALM, GALNT10, GALNT2, GAPDH, GAS2L3, GBP1, GBP4, GBP5, GBX1, GCH1, GCNT1, GFOD1, GFRA2, GLUL, GNA12, GNA13, GNAI2, GNAO1, GNB4, GNG7, GNGT1, GOLGA8A, GPAT3, GPD2, GPHN, GPR155, GPR183, GPR34, GPR39, GPR65, GPR84, GPX4, GRHL2, GRIP1, GRK5, GRN, GSE1, GSN, GSTP1, GTF2IRD1, H2AZ1, H2AZ2, H3-3B, HDAC9, HGSNAT, HIF1A, HINT1, HIP1, HIVEP1, HK2, HLA-A, HLA-B, HLA-C, HLA-DPA1, HLA-DPB1, HLA-DQB1, HLA-DRA, HLA-DRB1, HLA-DRB5, HLA-E, HLTF, HMGN2, HMOX1, HRAS, HRH1, HS3ST2, HSP90AA1, HSP90AB1, HSPA1A, HSPA5, HSPA8, HSPB1, HSPG2, HSPH1, ID1, IDO1, IER2, IER3, IFI44, IFI44L, IFI6, IFNGR2, IGF1, IGLL5, IGSF6, IL17RA, IL1B, IL1RAPL2, IL20RB, IL7R, ILF3, IMMP2L, INF2, INPP1, INPP5D, INSIG1, IQCM, IQGAP2, IRF1, ISLR, ITGA1, ITGA2, ITGAX, ITGB2, ITGB4, ITM2B, ITPK1, ITPR1, ITSN1, JAK2, JAZF1, JCHAIN, JPT1, JUNB, JUND, KANK1, KATNAL2, KCNIP1, KCNMA1, KCNQ1, KCP, KCTD12, KDM4B, KIAA0930, KIAA1671, KIF13A, KIF14, KIF1B, KLF12, KLF6, KMO, KREMEN1, KRT13, KRT14, KRT15, KRT16, KRT17, KRT19, KRT5, KRT7, KSR1, LAMA5, LAMB3, LAMP1, LAMTOR1, LAMTOR4, LAP3, LAPTM5, LCP1, LDHA, LENG8, LGALS1, LGALS9, LGMN, LHPP, LILRB1, LILRB5, LIMK2, LINGO1, LIPH, LITAF, LLGL2, LMCD1, LMNA, LPCAT2, LRMDA, LRRFIP2, LRRK2, LSM4, LSM7, LST1, LTB, LTBP2, LUM, LYN, LYZ, MAFB, MAGI3, MAMDC2, MAML2, MAN1A1, MANBA, MAP3K6, MAPKAPK2, MARCKSL1, MAST4, MBD5, MBOAT2, MCC, ME1, MECOM, MFSD6, MGLL, MGMT, MGP, MGST1, MICAL2, MICAL3, MICOS10, MINK1, MKNK1, MME, MMP11, MMP19, MMP2, MMP28, MMP9, MMS22L, MNDA, MOB1A, MPP1, MPPED2, MPZL1, MRC1, MRPL3, MSI2, MSN, MT-ATP6, MT-CO1, MT-CO2, MT-CO3, MT-CYB, MT-ND1, MT-ND2, MT-ND3, MT-ND4, MT-ND5, MT2A, MTCH1, MTSS1, MTUS1, MUC5B, MX1, MX2, MXD1, MYDGF, MYL12A, MYL6, MYO18A, MYO1D, MYO3A, MYO5A, MYOF, NAALADL2, NABP1, NAMPT, NAPA, NASP, NAV2, NCAPD2, NCF4, NCK1, NCKAP5, NDRG2, NEBL, NECTIN1, NEDD4L, NFE2L2, NFKBIA, NFKBID, NINL, NMD3, NMNAT3, NOTCH2, NPC2, NPFFR1, NPL, NR3C1, NR4A1, NR4A2, NR6A1, NRP1, NRP2, OGFRL1, OLFML3, OOEP, OTULINL, P2RY6, P3H2, P4HB, PACSIN2, PADI2, PAK1, PALD1, PAN3, PARD3, PARK7, PARP8, PARP9, PATJ, PBX1, PCBP2, PCSK5, PDCD10, PDCD4, PDE3B, PDE4DIP, PDE8A, PDGFC, PDIA3, PDIA6, PEAK1, PELI1, PER2, PERP, PFN1, PGGHG, PICALM, PID1, PIGR, PITPNA, PITPNC1, PKP1, PLAAT4, PLAC8, PLAU, PLCL1, PLEC, PLEK, PLEKHG5, PLEKHO1, PLIN2, PLPP1, PLXDC2, PLXNA2, PLXNB1, PLXNB2, PMM2, PMP22, POLQ, PPARG, PPARGC1B, PPFIBP1, PPFIBP2, PPIA, PPIB, PPP1R12B, PPP1R13B, PPP1R14B, PPP2R3A, PPP3CA, PPT1, PRDX1, PRELID1, PRELP, PREX1, PRIM2, PRKAG2, PRKCA, PRKCE, PRKG1, PRKN, PRRX1, PSAP, PSMB8, PSMB9, PSTPIP2, PTK2B, PTMA, PTPN14, PTPN18, PTPN22, PTPRC, PTPRK, PYCARD, RAB31, RAB7A, RAD51B, RAI1, RALA, RALGDS, RALGPS1, RAN, RANBP17, RAPGEF5, RAPH1, RARRES1, RASGEF1B, RB1, RBL1, RBMS2, RECQL4, REV3L, REX1BD, RFC3, RFTN1, RGL1, RGS10, RGS19, RGS6, RHEX, RHOA, RHOG, RHOH, RHOT2, RHOV, RIPOR2, RND3, RNF144B, RNF152, RNF213, ROBO1, ROR2, RORB, RPL10, RPL13, RPL14, RPL15, RPL19, RPL29, RPL32, RPL36AL, RPL41, RPL8, RPS15, RPS19, RPS2, RPS23, RPS24, RPS3, RPS4X, RPS6, RPS9, RRM2, RTN4, RUNX3, S100A10, S100A11, S100A14, S100A2, S100A4, S100A6, S100A7, S100A8, S100A9, S100B, S100Z, SAA1, SACK1A, SAMD4A, SAMD9L, SAP18, SARAF, SAT1, SCLT1, SCN9A, SCO2, SDC1, SDF2L1, SEC61B, SEL1L3, SELENOP, SEMA3C, SEMA4A, SERF2, SERINC5, SERP1, SERPINA1, SERPINB3, SERPINB9, SERPINE1, SESN1, SFN, SFRP4, SGK1, SH3BGRL3, SH3GLB2, SH3KBP1, SH3PXD2B, SH3RF3, SIGLEC10, SIGLEC12, SIPA1L1, SIPA1L3, SIRPA, SIVA1, SKAP1, SKI, SLAMF8, SLC11A1, SLC16A3, SLC22A15, SLC25A37, SLC25A5, SLC27A4, SLC2A3, SLC2A9, SLC31A1, SLC39A11, SLC41A2, SLC44A1, SLC7A1, SLC7A11, SLC7A5, SLC8A1, SLC9A9, SLCO3A1, SMC6, SMCO4, SMS, SNTB1, SNX29, SNX8, SORCS2, SOX6, SP110, SP140, SPARC, SPARCL1, SPATS2L, SPHK1, SPINT1, SPIRE1, SRD5A1, SRGAP3, SRGN, SRP14, SRSF2, SRSF9, SSBP3, SSH1, SSH3, ST18, ST3GAL1, ST6GAL1, ST8SIA1, STAT1, STAT4, STEAP1B, STK10, STK17B, STK25, STON2, STRBP, STX6, STXBP5L, SUFU, SULF1, SUSD4, SUSD6, SWAP70, SYNE2, SYTL3, TACSTD2, TAGLN, TANC1, TAP1, TBC1D22A, TBXAS1, TC2N, TCF20, TCF4, TENT4A, TFCP2L1, TFRC, TGFA, TGFBI, TGM2, THBS1, THBS2, THEMIS, THRB, THSD4, TIMP1, TIMP3, TJP1, TM7SF3, TMC5, TMCC3, TMED9, TMEM131L, TMEM176B, TMEM259, TMEM51, TMPRSS4, TMSB10, TMSB4X, TNC, TNFAIP2, TNFRSF14, TNFRSF25, TNFSF10, TNFSF13B, TPD52, TPI1, TPRG1, TPT1, TPTEP2-CSNK1E, TRAF4, TRERF1, TRIM26, TRIM56, TRPC6, TRPM2, TRPS1, TSC22D1, TSPAN14, TSPAN4, TSPO, TTC7A, TUBA1B, TUBB, TUBB4B, TXNIP, TXNRD1, TYMP, TYROBP, UBA52, UBB, UBC, UNC5B, UNC5C, UQCR10, USP36, UTRN, VAMP5, VAMP8, VASH1, VASP, VEGFA, VIM, VMP1, VPS9D1, VSIR, VSNL1, VWA8, WDPCP, WDR1, WDR6, WDR72, WIPF1, WNK2, WNT5B, WWP1, XAF1, XKR6, YAP1, YTHDC1, YWHAH, ZBTB20, ZBTB7C, ZDHHC14, ZEB2, ZFP36, ZMIZ1, ZMIZ2, ZMYM2, ZNF124, ZNF267, ZNF331, ZNF366, ZNF516, ZNF618, ZNF706, ZNRF3, ZXDC

Column: 13046_2023_2598_MOESM2_ESM.xlsx-Table_S5-Gene_ID
Caption: and stored in liquid nitrogen till use. The patient information is summarised in Table S**1**  Additional file 2. Supplementary tables
Genes (968): ABCA1, ABCA13, ABCC4, ABCC5, ABCD2, ABHD17C, ABO, ABTB3, ACADVL, ACAP3, ACOT11, ACTB, ACTG1, ACTN1, ACVR2A, ADAM19, ADAM28, ADAMTS17, ADARB1, ADARB2, ADGRG3, ADGRL2, AEBP1, AFAP1L2, AFDN, AFF3, AFG2A, AGAP1, AHI1, AIG1, AKT3, ALCAM, ALPK1, ALS2CL, AMZ1, ANK3, ANKLE2, ANLN, ANP32E, ANXA1, ANXA2, AOPEP, APOLD1, AREG, ARFGAP2, ARHGAP10, ARHGAP11A, ARHGAP12, ARHGAP15, ARHGAP31, ARHGAP32, ARHGAP5, ARHGEF10L, ARHGEF11, ARHGEF28, ARHGEF4, ARRB1, ASAP2, ASCC1, ASF1B, ASPM, ASXL1, ATAD2, ATAD5, ATM, ATP10A, ATP8B1, AURKA, AURKB, AUTS2, BACE2, BACH2, BANK1, BARD1, BATF, BAZ2B, BCAP31, BCAR3, BCL11A, BCL11B, BCR, BHLHE40, BICC1, BICD2, BICDL2, BIRC3, BIRC5, BLCAP, BLM, BMAL2, BNC1, BORA, BRCA1, BRCA2, BRD2, BRD9, BRIP1, BSDC1, BUB1, BUB1B, C12orf75, C1orf159, C21orf58, C6orf89, CA12, CACNA2D1, CADPS2, CALD1, CAMK1D, CAMSAP2, CAPN1, CARHSP1, CARMIL1, CASZ1, CAT, CBLC, CBX5, CC2D1A, CCDC146, CCDC150, CCDC18, CCDC200, CCN2, CCND3, CCNF, CCNL1, CCNL2, CCSER1, CD101, CD2, CD200R1, CD247, CD2AP, CD300LF, CD3D, CD3G, CD55, CD6, CD69, CD74, CD8A, CD8B, CD9, CDC14B, CDC25B, CDC25C, CDC42BPA, CDC42BPB, CDC42EP4, CDC7, CDCA2, CDCA4, CDCA8, CDCP1, CDH1, CDH3, CDK1, CDK10, CDK5RAP2, CDKN1B, CDKN3, CELSR1, CENPA, CENPE, CENPF, CENPI, CENPK, CENPO, CENPP, CENPU, CEP112, CEP128, CEP152, CEP192, CEP295, CEP55, CEP57, CEP57L1, CEP83, CEP85, CEP97, CERK, CFL1, CHAF1A, CHCHD6, CHD3, CHD7, CHEK2, CHKA, CHTOP, CIP2A, CIT, CKAP2, CKAP2L, CKAP5, CKS2, CLASP2, CLIC1, CLIC5, CLPTM1L, CLSPN, CMTM6, CNTNAP3B, CNTRL, COBLL1, COG4, COL19A1, COL1A1, COL1A2, COL27A1, COL3A1, COL4A5, COL6A2, COL6A3, COL7A1, CPNE8, CRBN, CREM, CRYBG3, CSE1L, CSGALNACT1, CTBP2, CTDSPL, CTNNBIP1, CTNND1, CTTN, CUEDC1, CXCL13, CXCR4, CYFIP1, CYP7B1, D2HGDH, DAB2IP, DACH1, DBF4, DBF4B, DCUN1D2, DDIT4, DDX11, DDX42, DENND2B, DENND2C, DENND4A, DENND5A, DEPDC1B, DGCR8, DHCR24, DHRS3, DIAPH3, DIP2C, DISC1, DLG2, DLG5, DLGAP5, DNA2, DNAH14, DNAJC11, DNAJC9, DNM1, DOCK1, DSP, DST, DTL, DUOX1, DUOXA1, DUSP1, DUSP16, DVL3, DYNC2I1, DYNC2I2, E2F7, ECT2, EDARADD, EED, EEF1D, EFNA1, EFNA5, EGFR, EHBP1L1, EHF, EIF4G1, ELF3, ELL2, ELOVL6, EML4, EMP1, EMP2, ENAH, EPB41L1, EPB41L4A, EPHA2, EPN2, EPS8, EPS8L2, ERG, ESCO2, ESPL1, ESR1, ESRP1, ESRRA, ETS2, EVA1C, EVI5, EVPL, EXOC7, EXOSC8, EYA2, EZH2, EZR, FAAH2, FABP5, FAM111A, FAM117B, FAM120B, FANCA, FANCD2, FANCI, FANCM, FARP1, FARP2, FAT1, FAT2, FBLN1, FBXL7, FBXO32, FBXO5, FGD4, FGD6, FHIP1A, FHIP2B, FIRRM, FKBP5, FLNA, FLNB, FLOT2, FN1, FNBP1, FNBP1L, FOS, FOXM1, FOXO3, FPGS, FRMD6, FRMD8, FRY, FXYD5, FZD6, FZR1, G2E3, GAB1, GABRE, GALM, GALNT14, GAREM1, GARRE1, GBP1, GCNT1, GEN1, GGA1, GGA3, GIGYF1, GINS1, GIPC1, GLI3, GLUL, GNAI1, GNAQ, GNG12, GNGT1, GNLY, GOLGA2, GPRC5A, GPSM2, GRAMD1B, GRAP2, GRHL2, GRIP1, GRTP1, GSE1, GSN, GSTP1, GTF2IRD1, GTSE1, GZMA, H1-2, H1-3, H1-4, H2AX, H2AZ1, H2AZ2, H4C3, HDAC9, HERC5, HERC6, HHAT, HIVEP2, HJURP, HLA-DRA, HLA-DRB1, HMGB2, HMGCS1, HMGN1, HMGN2, HMMR, HNRNPLL, HOOK2, HOXD10, HS6ST2, HSPA1A, HSPB1, HSPG2, ICOS, ID1, IDH2, IFI6, IGF1R, IGF2BP2, IGFBP7, IGLL5, IKBKB, IL15, IL18R1, IL1R1, IL20RB, IL23R, IL7R, ILF3, IMMP2L, INCENP, INSR, IPPK, IQANK1, IQCJ-SCHIP1, IRAK3, ITGA3, ITGA4, ITGA6, ITGB4, ITGB6, ITGB8, ITPR3, JAG1, JAML, JPT1, JUNB, JUP, KANK1, KATNAL1, KAZN, KCNK1, KCTD3, KIAA1217, KIF11, KIF13A, KIF14, KIF15, KIF16B, KIF18A, KIF18B, KIF20B, KIF22, KIF23, KIF2C, KIF4A, KIFC1, KIT, KLF3, KLF5, KLF7, KLRC1, KLRC2, KLRF2, KMT5A, KNL1, KPNA2, KREMEN1, KRI1, KRT13, KRT15, KRT16, KRT17, KRT19, KRT5, KRT6A, KRT7, KYNU, L3MBTL4, LAMA3, LAMA5, LAMB3, LAMC1, LAMC2, LARGE1, LARP1B, LDB2, LDLR, LDLRAD3, LDLRAD4, LENG8, LEPROTL1, LGR4, LHFPL2, LIMA1, LIN54, LINGO1, LLGL2, LMNA, LMNB1, LPAR1, LRMDA, LRP1, LRRC1, LRRC37A3, LRRC8A, LRRFIP2, LTBP1, LTBR, LY6D, LY6E, MACROD1, MACROD2, MAGI1, MAGI3, MAL2, MAML2, MAML3, MAP2K6, MAP3K20, MAP3K8, MAP7, MAPK10, MAPKBP1, MARCHF3, MARCHF8, MARCKS, MARK1, MASTL, MBOAT2, MCOLN2, MEAK7, MECOM, MED13L, MEF2C, MEI1, MEIS2, MELK, MET, METTL4, MFN2, MGAT4A, MGAT5, MGP, MID1, MIPOL1, MIS18BP1, MKI67, MMP11, MPZL1, MRC2, MRE11, MROH1, MSRA, MTSS1, MTUS1, MUC4, MYEF2, MYH14, MYL12A, MYO10, MYO15B, MYO1B, MYO3A, MYO5C, MYOF, NAALADL2, NAV1, NAV2, NCAM1, NCAPD2, NCAPD3, NCAPG, NCAPG2, NCAPH, NCEH1, NCKAP5, NCR1, NDC1, NDC80, NDE1, NDRG1, NEBL, NECTIN1, NECTIN2, NECTIN3, NEDD1, NEDD4, NEDD4L, NEGR1, NEIL3, NELL2, NEMP1, NEO1, NFIA, NFIB, NFIC, NFKB1, NHERF1, NHSL1, NHSL3, NIBAN2, NIN, NINL, NIPAL2, NMT1, NOTCH3, NR4A1, NR6A1, NSD2, NUF2, NUMA1, NUP85, NXN, ODF2, OIP5, OPHN1, OSBPL10, OSBPL2, OSMR, P2RY10, P2RY8, PABPC1, PACS2, PAG1, PARD3, PARP10, PARPBP, PBK, PBX1, PBXIP1, PCBD2, PCDH7, PCDH9, PDE4B, PDE7B, PDE8A, PDIA6, PDLIM1, PDXK, PDZD2, PEAK1, PECAM1, PELI2, PER2, PER3, PFKL, PFN1, PGGHG, PGP, PHF12, PHF19, PHLDB2, PHTF2, PIEZO1, PIF1, PIK3R6, PISD, PITX1, PKP1, PLAC8, PLCB1, PLCG2, PLEC, PLEKHG3, PLK1, PLK4, PLPP1, PLXDC2, PLXNA2, PLXNB1, PLXNB2, PLXNC1, PMEPA1, POLE, POLH, POLQ, POU2F1, PPA2, PPFIBP1, PPP1R13B, PPP1R13L, PPP1R9A, PPP2R3A, PRDM1, PRKCB, PRKCE, PRKCZ, PRMT2, PRR11, PSD3, PTK2, PTMS, PTPN13, PTPN3, PTPN6, PTPRE, PTPRF, PTPRK, PTPRS, PXK, RAB18, RAB31, RAB40C, RABL6, RAC2, RACGAP1, RAD21, RAD51AP1, RAD9A, RAI1, RALGDS, RALGPS2, RANGAP1, RAPGEFL1, RAPH1, RASAL2, RASGEF1B, RASSF8, RBFOX2, RBM10, RBM47, RBPJ, RBPMS, RCCD1, RCL1, REEP3, RERE, RFC3, RFWD3, RGS12, RHBDF2, RHCG, RHOT2, RIMS2, RIN2, RND3, RNF144A, RNF144B, RNF152, RNF212, RORA, RPS6KA2, RPS6KA3, RRBP1, RRM1, RRM2, RTTN, RUNX1, RUNX2, RUVBL1, RXRA, S100A2, S100A8, SACK1A, SAE1, SAMD12, SANBR, SAP30BP, SASH1, SAT1, SBF2, SBNO2, SCAMP3, SCART1, SCLT1, SCNN1A, SCO2, SCPEP1, SDC1, SDC4, SDK1, SEC61A1, SEMA3F, SEMA4B, SERPINB13, SERPINB3, SESN3, SFN, SGK1, SGK3, SGO1, SGO2, SH2D1B, SH3D19, SH3GL1, SH3GLB2, SH3KBP1, SH3PXD2A, SH3PXD2B, SH3RF1, SH3RF2, SHCBP1, SHTN1, SIN3B, SIPA1L1, SIPA1L2, SIRPG, SKA2, SKA3, SKAP2, SLAMF1, SLC22A23, SLC25A24, SLC25A37, SLC25A43, SLC2A1, SLC9A7, SMAP2, SMC1B, SMC2, SMC4, SMG5, SMPD4, SOX6, SPATS2, SPC25, SPG7, SPINT1, SPOCK2, SPRED2, SPSB1, SQSTM1, SREBF1, SRGAP2, SRGAP2B, SRGAP2C, SRRT, SSBP2, ST3GAL1, ST3GAL5, ST6GALNAC3, ST8SIA1, STAC, STIL, STK3, STMN1, STON2, STOX2, STX17, SUSD4, SVIL, SYCP2, SYTL1, TACC2, TACC3, TACSTD2, TAGLN, TAGLN2, TANC1, TANC2, TBC1D2, TBC1D31, TBC1D8, TBXAS1, TCF25, TCF4, TCF7, TCF7L2, TEAD1, TEC, TENM4, THEMIS, THSD4, TIPARP, TJP1, TLE1, TMEM123, TMEM184B, TMEM259, TMEM51, TMEM71, TMEM94, TMPO, TMPRSS11D, TMPRSS4, TMSB4X, TNC, TNFAIP2, TNFAIP3, TNFRSF10B, TNFSF11, TNIK, TNRC6C, TNS3, TNS4, TOP2A, TOX2, TP63, TPST1, TPX2, TRA2B, TRIM2, TRIM29, TRIO, TRIR, TSC22D1, TSHZ2, TSPAN9, TTC1, TTC27, TTC28, TTC7A, TTF2, TTK, TUBA1B, TUBB, TUBB4B, TUBGCP2, TXK, UBALD2, UBASH3A, UBB, UBC, UBE2E2, UBE2O, UBE2S, UEVLD, UGGT2, ULK1, UMPS, URB1, USP1, USP18, USP31, USP53, USP54, USP6NL, UST, VAV2, VEGFA, VMP1, VPS9D1, VRK1, VSNL1, WASHC1, WDFY3, WDR6, WDR62, WEE1, WNT5B, YAP1, YBX3, YTHDF2, ZBTB7C, ZC3H3, ZC3H4, ZFP36L2, ZFYVE9, ZGRF1, ZMIZ2, ZMYM1, ZNF217, ZNF367, ZNF44, ZNF518A, ZNF532, ZNF704, ZNF714, ZNF831

Column: 13046_2023_2598_MOESM2_ESM.xlsx-Table_S5-Gene_Name; 13046_2023_2598_MOESM2_ESM.xlsx-Table_S5-Symbol
Caption: and stored in liquid nitrogen till use. The patient information is summarised in Table S**1**  Additional file 2. Supplementary tables
Genes (966): ABCA1, ABCA13, ABCC4, ABCC5, ABCD2, ABHD17C, ABO, ABTB3, ACADVL, ACAP3, ACOT11, ACTB, ACTG1, ACTN1, ACVR2A, ADAM19, ADAM28, ADAMTS17, ADARB1, ADARB2, ADGRG3, ADGRL2, AEBP1, AFAP1L2, AFDN, AFF3, AFG2A, AGAP1, AHI1, AIG1, AKT3, ALCAM, ALPK1, ALS2CL, AMZ1, ANK3, ANKLE2, ANLN, ANP32E, ANXA1, ANXA2, AOPEP, APOLD1, AREG, ARFGAP2, ARHGAP10, ARHGAP11A, ARHGAP12, ARHGAP15, ARHGAP31, ARHGAP32, ARHGAP5, ARHGEF10L, ARHGEF11, ARHGEF28, ARHGEF4, ARRB1, ASAP2, ASCC1, ASF1B, ASPM, ASXL1, ATAD2, ATAD5, ATM, ATP10A, ATP8B1, AURKA, AURKB, AUTS2, BACE2, BACH2, BANK1, BARD1, BATF, BAZ2B, BCAP31, BCAR3, BCL11A, BCL11B, BCR, BHLHE40, BICC1, BICD2, BICDL2, BIRC3, BIRC5, BLCAP, BLM, BMAL2, BNC1, BORA, BRCA1, BRCA2, BRD2, BRD9, BRIP1, BSDC1, BUB1, BUB1B, C12orf75, C1orf159, C21orf58, C6orf89, CA12, CACNA2D1, CADPS2, CALD1, CAMK1D, CAMSAP2, CAPN1, CARHSP1, CARMIL1, CASZ1, CAT, CBLC, CBX5, CC2D1A, CCDC146, CCDC150, CCDC18, CCDC200, CCN2, CCND3, CCNF, CCNL1, CCNL2, CCSER1, CD101, CD2, CD200R1, CD247, CD2AP, CD300LF, CD3D, CD3G, CD55, CD6, CD69, CD74, CD8A, CD8B, CD9, CDC14B, CDC25B, CDC25C, CDC42BPA, CDC42BPB, CDC42EP4, CDC7, CDCA2, CDCA4, CDCA8, CDCP1, CDH1, CDH3, CDK1, CDK10, CDK5RAP2, CDKN1B, CDKN3, CELSR1, CENPA, CENPE, CENPF, CENPI, CENPK, CENPO, CENPP, CENPU, CEP112, CEP128, CEP152, CEP192, CEP295, CEP55, CEP57, CEP57L1, CEP83, CEP85, CEP97, CERK, CFL1, CHAF1A, CHCHD6, CHD3, CHD7, CHEK2, CHKA, CHTOP, CIP2A, CIT, CKAP2, CKAP2L, CKAP5, CKS2, CLASP2, CLIC1, CLIC5, CLPTM1L, CLSPN, CMTM6, CNTNAP3B, CNTRL, COBLL1, COG4, COL19A1, COL1A1, COL1A2, COL27A1, COL3A1, COL4A5, COL6A2, COL6A3, COL7A1, CPNE8, CRBN, CREM, CRYBG3, CSE1L, CSGALNACT1, CTBP2, CTDSPL, CTNNBIP1, CTNND1, CTTN, CUEDC1, CXCL13, CXCR4, CYFIP1, CYP7B1, D2HGDH, DAB2IP, DACH1, DBF4, DBF4B, DCUN1D2, DDIT4, DDX11, DDX42, DENND2B, DENND2C, DENND4A, DENND5A, DEPDC1B, DGCR8, DHCR24, DHRS3, DIAPH3, DIP2C, DISC1, DLG2, DLG5, DLGAP5, DNA2, DNAH14, DNAJC11, DNAJC9, DNM1, DOCK1, DSP, DST, DTL, DUOX1, DUOXA1, DUSP1, DUSP16, DVL3, DYNC2I1, DYNC2I2, E2F7, ECT2, EDARADD, EED, EEF1D, EFNA1, EFNA5, EGFR, EHBP1L1, EHF, EIF4G1, ELF3, ELL2, ELOVL6, EML4, EMP1, EMP2, ENAH, EPB41L1, EPB41L4A, EPHA2, EPN2, EPS8, EPS8L2, ERG, ESCO2, ESPL1, ESR1, ESRP1, ESRRA, ETS2, EVA1C, EVI5, EVPL, EXOC7, EXOSC8, EYA2, EZH2, EZR, FAAH2, FABP5, FAM111A, FAM117B, FAM120B, FANCA, FANCD2, FANCI, FANCM, FARP1, FARP2, FAT1, FAT2, FBLN1, FBXL7, FBXO32, FBXO5, FGD4, FGD6, FHIP1A, FHIP2B, FIRRM, FKBP5, FLNA, FLNB, FLOT2, FN1, FNBP1, FNBP1L, FOS, FOXM1, FOXO3, FPGS, FRMD6, FRMD8, FRY, FXYD5, FZD6, FZR1, G2E3, GAB1, GABRE, GALM, GALNT14, GAREM1, GARRE1, GBP1, GCNT1, GEN1, GGA1, GGA3, GIGYF1, GINS1, GIPC1, GLI3, GLUL, GNAI1, GNAQ, GNG12, GNGT1, GNLY, GOLGA2, GPRC5A, GPSM2, GRAMD1B, GRAP2, GRHL2, GRIP1, GRTP1, GSE1, GSN, GSTP1, GTF2IRD1, GTSE1, GZMA, H1-2, H1-3, H1-4, H2AX, H2AZ1, H2AZ2, H4C3, HDAC9, HERC5, HERC6, HHAT, HIVEP2, HJURP, HLA-DRA, HLA-DRB1, HMGB2, HMGCS1, HMGN1, HMGN2, HMMR, HNRNPLL, HOOK2, HOXD10, HS6ST2, HSPA1A, HSPB1, HSPG2, ICOS, ID1, IDH2, IFI6, IGF1R, IGF2BP2, IGFBP7, IGLL5, IKBKB, IL15, IL18R1, IL1R1, IL20RB, IL23R, IL7R, ILF3, IMMP2L, INCENP, INSR, IPPK, IQANK1, IQCJ-SCHIP1, IRAK3, ITGA3, ITGA4, ITGA6, ITGB4, ITGB6, ITGB8, ITPR3, JAG1, JAML, JPT1, JUNB, JUP, KANK1, KATNAL1, KAZN, KCNK1, KCTD3, KIAA1217, KIF11, KIF13A, KIF14, KIF15, KIF16B, KIF18A, KIF18B, KIF20B, KIF22, KIF23, KIF2C, KIF4A, KIFC1, KIT, KLF3, KLF5, KLF7, KLRC1, KLRC2, KLRF2, KMT5A, KNL1, KPNA2, KREMEN1, KRI1, KRT13, KRT15, KRT16, KRT17, KRT19, KRT5, KRT6A, KRT7, KYNU, L3MBTL4, LAMA3, LAMA5, LAMB3, LAMC1, LAMC2, LARGE1, LARP1B, LDB2, LDLR, LDLRAD3, LDLRAD4, LENG8, LEPROTL1, LGR4, LHFPL2, LIMA1, LIN54, LINGO1, LLGL2, LMNA, LMNB1, LPAR1, LRMDA, LRP1, LRRC1, LRRC37A3, LRRC8A, LRRFIP2, LTBP1, LTBR, LY6D, LY6E, MACROD1, MACROD2, MAGI1, MAGI3, MAL2, MAML2, MAML3, MAP2K6, MAP3K20, MAP3K8, MAP7, MAPK10, MAPKBP1, MARCKS, MARK1, MASTL, MBOAT2, MCOLN2, MEAK7, MECOM, MED13L, MEF2C, MEI1, MEIS2, MELK, MET, METTL4, MFN2, MGAT4A, MGAT5, MGP, MID1, MIPOL1, MIS18BP1, MKI67, MMP11, MPZL1, MRC2, MRE11, MROH1, MSRA, MTSS1, MTUS1, MUC4, MYEF2, MYH14, MYL12A, MYO10, MYO15B, MYO1B, MYO3A, MYO5C, MYOF, NAALADL2, NAV1, NAV2, NCAM1, NCAPD2, NCAPD3, NCAPG, NCAPG2, NCAPH, NCEH1, NCKAP5, NCR1, NDC1, NDC80, NDE1, NDRG1, NEBL, NECTIN1, NECTIN2, NECTIN3, NEDD1, NEDD4, NEDD4L, NEGR1, NEIL3, NELL2, NEMP1, NEO1, NFIA, NFIB, NFIC, NFKB1, NHERF1, NHSL1, NHSL3, NIBAN2, NIN, NINL, NIPAL2, NMT1, NOTCH3, NR4A1, NR6A1, NSD2, NUF2, NUMA1, NUP85, NXN, ODF2, OIP5, OPHN1, OSBPL10, OSBPL2, OSMR, P2RY10, P2RY8, PABPC1, PACS2, PAG1, PARD3, PARP10, PARPBP, PBK, PBX1, PBXIP1, PCBD2, PCDH7, PCDH9, PDE4B, PDE7B, PDE8A, PDIA6, PDLIM1, PDXK, PDZD2, PEAK1, PECAM1, PELI2, PER2, PER3, PFKL, PFN1, PGGHG, PGP, PHF12, PHF19, PHLDB2, PHTF2, PIEZO1, PIF1, PIK3R6, PISD, PITX1, PKP1, PLAC8, PLCB1, PLCG2, PLEC, PLEKHG3, PLK1, PLK4, PLPP1, PLXDC2, PLXNA2, PLXNB1, PLXNB2, PLXNC1, PMEPA1, POLE, POLH, POLQ, POU2F1, PPA2, PPFIBP1, PPP1R13B, PPP1R13L, PPP1R9A, PPP2R3A, PRDM1, PRKCB, PRKCE, PRKCZ, PRMT2, PRR11, PSD3, PTK2, PTMS, PTPN13, PTPN3, PTPN6, PTPRE, PTPRF, PTPRK, PTPRS, PXK, RAB18, RAB31, RAB40C, RABL6, RAC2, RACGAP1, RAD21, RAD51AP1, RAD9A, RAI1, RALGDS, RALGPS2, RANGAP1, RAPGEFL1, RAPH1, RASAL2, RASGEF1B, RASSF8, RBFOX2, RBM10, RBM47, RBPJ, RBPMS, RCCD1, RCL1, REEP3, RERE, RFC3, RFWD3, RGS12, RHBDF2, RHCG, RHOT2, RIMS2, RIN2, RND3, RNF144A, RNF144B, RNF152, RNF212, RORA, RPS6KA2, RPS6KA3, RRBP1, RRM1, RRM2, RTTN, RUNX1, RUNX2, RUVBL1, RXRA, S100A2, S100A8, SACK1A, SAE1, SAMD12, SANBR, SAP30BP, SASH1, SAT1, SBF2, SBNO2, SCAMP3, SCART1, SCLT1, SCNN1A, SCO2, SCPEP1, SDC1, SDC4, SDK1, SEC61A1, SEMA3F, SEMA4B, SERPINB13, SERPINB3, SESN3, SFN, SGK1, SGK3, SGO1, SGO2, SH2D1B, SH3D19, SH3GL1, SH3GLB2, SH3KBP1, SH3PXD2A, SH3PXD2B, SH3RF1, SH3RF2, SHCBP1, SHTN1, SIN3B, SIPA1L1, SIPA1L2, SIRPG, SKA2, SKA3, SKAP2, SLAMF1, SLC22A23, SLC25A24, SLC25A37, SLC25A43, SLC2A1, SLC9A7, SMAP2, SMC1B, SMC2, SMC4, SMG5, SMPD4, SOX6, SPATS2, SPC25, SPG7, SPINT1, SPOCK2, SPRED2, SPSB1, SQSTM1, SREBF1, SRGAP2, SRGAP2B, SRGAP2C, SRRT, SSBP2, ST3GAL1, ST3GAL5, ST6GALNAC3, ST8SIA1, STAC, STIL, STK3, STMN1, STON2, STOX2, STX17, SUSD4, SVIL, SYCP2, SYTL1, TACC2, TACC3, TACSTD2, TAGLN, TAGLN2, TANC1, TANC2, TBC1D2, TBC1D31, TBC1D8, TBXAS1, TCF25, TCF4, TCF7, TCF7L2, TEAD1, TEC, TENM4, THEMIS, THSD4, TIPARP, TJP1, TLE1, TMEM123, TMEM184B, TMEM259, TMEM51, TMEM71, TMEM94, TMPO, TMPRSS11D, TMPRSS4, TMSB4X, TNC, TNFAIP2, TNFAIP3, TNFRSF10B, TNFSF11, TNIK, TNRC6C, TNS3, TNS4, TOP2A, TOX2, TP63, TPST1, TPX2, TRA2B, TRIM2, TRIM29, TRIO, TRIR, TSC22D1, TSHZ2, TSPAN9, TTC1, TTC27, TTC28, TTC7A, TTF2, TTK, TUBA1B, TUBB, TUBB4B, TUBGCP2, TXK, UBALD2, UBASH3A, UBB, UBC, UBE2E2, UBE2O, UBE2S, UEVLD, UGGT2, ULK1, UMPS, URB1, USP1, USP18, USP31, USP53, USP54, USP6NL, UST, VAV2, VEGFA, VMP1, VPS9D1, VRK1, VSNL1, WASHC1, WDFY3, WDR6, WDR62, WEE1, WNT5B, YAP1, YBX3, YTHDF2, ZBTB7C, ZC3H3, ZC3H4, ZFP36L2, ZFYVE9, ZGRF1, ZMIZ2, ZMYM1, ZNF217, ZNF367, ZNF44, ZNF518A, ZNF532, ZNF704, ZNF714, ZNF831

Column: 13046_2023_2598_MOESM2_ESM.xlsx-Table_S6-Symbol_1
Caption: and stored in liquid nitrogen till use. The patient information is summarised in Table S**1**  Additional file 2. Supplementary tables
Genes (524): A2M, AACS, ABHD14B, ABLIM1, ACADVL, ACAT1, ACOT13, ACSL1, ADAM15, ADAM9, ADK, ADSS1, AHNAK2, AHSG, AK1, AKAP17A, AKR1C2, AKT1, ALB, ALDH1A1, ALDH2, ALDH5A1, ANK3, ANXA2, ANXA5, AP1G1, APOA1, APOA4, APOBEC3B, APOD, APOH, ARPIN, ARPIN-AP3S2, ASCC2, ATOX1, ATP2A2, ATP2B4, ATP5F1B, ATP5F1D, AZU1, B2M, BDH2, BPGM, BPI, BRI3BP, BTF3, C1orf116, C3, C8orf82, CA1, CA12, CA2, CA9, CACNA2D1, CALML5, CAMK2G, CAMP, CAPN1, CASK, CASP6, CAT, CBR1, CBR3, CCZ1, CCZ1B, CD109, CD14, CD55, CD74, CD9, CEP43, CES2, CFH, CHP1, CHUK, CKAP5, CKB, CLCA2, CLCA4, CLDN7, CLEC2B, CLIP1, CMBL, CNBP, CNN2, CNN3, COL12A1, COL4A1, COL7A1, COLGALT1, COMP, COMTD1, COPS8, COQ9, CPNE2, CRYBG2, CRYZ, CSPG4, CSRP2, CSTF2T, CTSC, CTSD, CTSG, CUL1, CXCL17, CYB5R1, CYC1, CZIB, DAB2, DCTD, DDT, DDX6, DECR1, DEGS1, DENND1B, DENND1C, DGKA, DHCR24, DHCR7, DHX8, DNAJA1, DNAJC5, DNPEP, DOCK1, DOCK2, DSC2, DSC3, DSP, DUOXA1, DYNC1H1, EBP, ECE1, ECHS1, ECM1, EDF1, EEF1B2, EIF3E, EIF4G1, EIF4G2, EIF4G3, EIF5, ELANE, EML3, ENAH, ENO1, ENOPH1, EPPK1, ERAP1, ERGIC1, FABP3, FABP5, FARSA, FBP1, FCGBP, FGG, FKBP4, FLNB, FMOD, FN1, FRYL, FSCN1, FTL, GABARAP, GALE, GAN, GAPDH, GBP1, GBP5, GBP6, GBP7, GCHFR, GCLM, GCN1, GET4, GGH, GHITM, GLMN, GLRX, GNB1, GOLGA3, GPX1, GRHPR, GRN, GSDMB, GSR, GSTM1, GSTM3, GTF2H2, GTF2H2C, GTF3C4, H2AC11, H2AC12, H2AC13, H2AC14, H2AC15, H2AC16, H2AC17, H2AC18, H2AC19, H2AC20, H2AC21, H2AC7, H2AJ, H4C1, H4C11, H4C12, H4C13, H4C14, H4C15, H4C16, H4C2, H4C3, H4C4, H4C5, H4C6, H4C8, H4C9, HADHA, HAPLN3, HBA1, HBA2, HBB, HBD, HBG1, HBG2, HCLS1, HEBP2, HECTD1, HIKESHI, HK1, HK2, HLA-DQB1, HLA-DRA, HMGCS1, HNRNPAB, HP, HRG, HSD17B4, HSP90B1, HSPA1A, HSPA1B, HSPB6, HSPE1, IDE, IDH3A, IFIH1, IFIT1, IFITM1, IGF2BP2, IGFBP3, IL4I1, INF2, INPP1, IPO9, IRAG1, IRAG2, ISG15, ITPR3, ITPRID2, IVL, KEAP1, KIFC1, KRT16, KRT17, KRT18, KRT4, KRT6A, KRT6B, LAMB1, LAP3, LCN2, LDAH, LEMD3, LGALS1, LGALS3, LGALS7, LGALS7B, LGALSL, LIPA, LRG1, LRRC1, LSP1, LTF, LY75-CD302, MACF1, MACROH2A1, MAL2, MAOA, MAP2K7, MAP3K2, MARK2, MBOAT7, MCCC2, MCM2, MCM4, MDH1, ME1, MEAK7, MEMO1, MFSD6, MMP11, MMP14, MMP8, MMP9, MMS19, MNAT1, MON2, MPO, MRPL24, MRPS35, MSMO1, MT2A, MX1, MX2, MXRA7, MYADM, MYH10, MYH14, MYH9, MYO6, NANS, NDUFA12, NDUFA2, NDUFB1, NDUFB4, NDUFS1, NDUFS3, NDUFS5, NDUFS6, NDUFS8, NDUFV2, NECTIN4, NEK7, NIF3L1, NIT2, NLRX1, NQO1, NRM, NT5C3A, NTPCR, NUBP2, NUDCD2, NUP153, NXN, OLFML3, ORM1, PACSIN2, PALMD, PAPOLA, PARP1, PARP10, PAWR, PC, PCCB, PCIF1, PDHB, PDIA6, PDLIM1, PDLIM3, PDP1, PDXDC1, PDXK, PGLS, PHB2, PHPT1, PHYHD1, PIGR, PITRM1, PKN2, PKP1, PKP3, PLBD1, PLBD2, PLEC, PLS3, PML, PMVK, PNP, POLR2D, PON2, PPP1R12C, PPP2CB, PPP2R1A, PPP2R5D, PPP3CA, PRIM2, PRPF40A, PRRX1, PRRX2, PRTN3, PSIP1, PSMA1, PSMA2, PSMB1, PSMB10, PSMB3, PSMB4, PSMB5, PSME2, PTGFRN, PTK7, PTMS, PTPN11, PTPRF, PUS1, PXN, PYCR3, RAB13, RAB25, RAB27A, RAB27B, RABGGTA, RAE1, RAP1GDS1, RARS1, RBM4B, RCC2, RELCH, RHBDD2, RHBDF2, RIGI, RMDN1, RPA1, RPL19, RPL30, RPL31, S100A14, S100A16, S100A8, S100A9, SACK1H, SARS2, SCFD2, SEC23A, SEC24B, SELENBP1, SERPINA1, SERPINA5, SERPINB1, SERPINB13, SERPINB2, SERPINB3, SERPINB4, SERPINB5, SERPINB6, SETD3, SGPL1, SH3GLB2, SHMT2, SLC2A1, SLC2A3, SLC33A1, SLC3A2, SLC4A1, SLK, SLPI, SMARCC1, SNX12, SNX27, SORD, SPART, SPATS2L, SPR, SPRR1A, SPTA1, SRGAP2, SRP72, SRRM1, STAP2, STOM, STT3B, SUCLG1, SUMO1, TACC2, TACSTD2, TAGLN2, TF, TGM2, THBS1, THBS2, THEM6, TIMCC, TIMM23, TLE3, TMED5, TMSB10, TMTC3, TMX3, TOM1L2, TOR4A, TPD52L2, TPMT, TPP1, TPR, TPSAB1, TPSB2, TRAPPC11, TRIM16, TRIP13, TSLIG3C, TST, TTC39B, TTLL12, TTR, TUFT1, TXNRD1, TYMP, UBA5, UBA6, UBE2L6, UCHL3, UQCRC1, UQCRC2, UQCRH, USO1, USP3, VMP1, VWA5A, WARS1, WDR48, YTHDF2, YY1, ZNF185, ZYX
